Paper: PMC3292891
Gene lists read by software from the paper's tables and supplementary files (Rummagene). Names were converted to human gene symbols, whatever the organism studied; row order is not kept.

Column: oncotarget-03-044.nxml--Fold_change_log_2_ratio
Caption: To gain further insight into which genes were affected by miR-1**2**  Down-regulated genes in miR-1285 transfectantsSymbolLHPPNF2EIF4EBP2TGM2C1QTNF5KCNJ16CDKAL1CERCAMSYNPOFAM127CC11orf86MARVELD1ECE2NT5ELYPLA2AHNAKFAM198B
Genes (17): AHNAK, C11orf86, C1QTNF5, CDKAL1, CERCAM, ECE2, EIF4EBP2, GASK1B, KCNJ16, LHPP, LYPLA2, MARVELD1, NF2, NT5E, RTL8B, SYNPO, TGM2
